Paper: PMC3114410
Source: Rummagene, which extracts columns of genes from supplementary tables. Genes are given as human symbols even where the study used another organism, and not in the table's order.

Column: CFG2011-463645.nxml--Gene_symbols
Caption: (by the gene-disease association search with GENTIC_ASSOCIATION_DB_DISEASE option). We list those eleven genes in **Table 15**  Eleven genes associated with type II diabetes in the top 20 pathways selected under absT schemeCD36CASGPX3GSTT1SOD1TPMTGSTM1CYP2E1LPLTNFGYS
Genes (10): CD36 TPMT SOD1 GYS1 GSTT1 LPL GSTM1 GPX3 TNF CYP2E1
